Paper: PMC7136607
Gene lists read by software from the paper's tables and supplementary files (Rummagene). Names were converted to human gene symbols, whatever the organism studied; row order is not kept.

Column: mmc1.docx-3-Target
Genes (18): CCR6 CD14 CD19 CD200 CD4 CD40LG CD69 CD8A CXCL13 CXCR3 CXCR5 EOMES GATA3 ICOS IL2 NCAM1 TBX21 TIGIT
